Gene lists read by software from the paper's tables and supplementary files (Rummagene). Names were converted to human gene symbols, whatever the organism studied; row order is not kept.

Genes (1199): A4GNT, ABCB5, ABHD12B, ABI1, ACADL, ACADSB, ACIN1, ACP3, ACSBG2, ACSS3, ACTBL2, ACTG1, ACTL10, ACTR2, ACVR2B, ACYP2, ADAMTS1, ADGRE3, ADGRG4, ADGRL4, ADH5, ADNP, ADPRM, ADRA2A, ADRB1, ADRB2, AGAP4, AGAP5, AGAP6, AGTPBP1, AHCYL1, AIMP1, AIRIM, AK2, AK7, AKIRIN1, ALDH6A1, ALG10B, ALG3, ALKAL2, ALKBH8, ALOXE3, AMMECR1L, AMPH, AMY2B, ANKEF1, ANKRD36, ANKRD45, ANXA4, AP1S1, AP3M2, APEX1, APOL1, AREL1, ARHGAP21, ARHGEF28, ARHGEF33, ARHGEF6, ARL17A, ARL2, ARMCX5, ARMCX5-GPRASP2, ARMH4, ARRDC4, ARSK, ART1, ASPHD2, ASPRV1, ATF2, ATIC, ATP13A5, ATP1A1, ATP2B4, ATP2C1, ATP5MC2, ATP7A, ATP8B2, ATPAF2, ATXN7L2, AUP1, B3GNT5, B3GNT9, B4GALNT2, BAG2, BANF1, BEND5, BEST4, BLOC1S2, BMS1, BNIP3L, BOD1L2, BOLA2, BOLA2B, BRMS1L, BTBD3, BTN2A1, BZW2, C1S, C20orf173, C2CD4B, C2orf68, C4A, C4B, C4orf36, C5orf63, C7, C7orf33, C8orf33, C9, C9orf152, CA13, CABYR, CAMTA2, CAND1, CAPN8, CAPNS1, CAPS2, CASP8, CBY1, CCAR1, CCDC14, CCDC144A, CCDC170, CCDC177, CCDC186, CCDC91, CCIN, CCL24, CCNE2, CCNI2, CCR10, CCT5, CCZ1, CD101, CD163, CDC14C, CDC23, CDC25A, CDC26, CDC42EP3, CDC50B, CDCA7L, CDH17, CDH9, CDK5R2, CDK5RAP1, CDK5RAP2, CDKN2A, CDRT4, CDX1, CELA1, CENPA, CENPN, CENPS-CORT, CEP63, CERKL, CETN1, CFAP141, CFAP144, CFAP20DC, CFAP276, CFAP45, CFAP57, CGN, CHD3, CHL1, CHM, CHRNA10, CHST12, CIMIP1, CLASP2, CLDN23, CLDN3, CLEC18A, CLEC18C, CLIP4, CLNK, CLUL1, CLVS1, CMTM1, CMTM2, CNIH4, CNMD, CNTNAP3B, COCH, COG3, COG7, COLGALT2, COMMD2, COMTD1, COX10, COX6A2, COX8C, CP, CPVL, CRCT1, CRPPA, CRTAP, CSDE1, CSNK1G3, CSTL1, CTC1, CTR9, CTSE, CUZD1, CXCL13, CYB5R2, CYP1A1, CYP1B1, DACT3, DAPP1, DAZL, DBP, DCAF7, DCAF8L2, DCBLD1, DCLRE1B, DCP2, DCTN2, DCUN1D1, DCX, DDI2, DDR2, DEDD2, DEFB124, DENND2D, DET1, DGKE, DHX30, DHX38, DIO1, DIS3, DKKL1, DNAH11, DNAI7, DNAJB1, DNAJB11, DNAJC25, DNAJC25-GNG10, DOCK4, DOHH, DOK5, DQX1, DRG1, DRP2, DSG2, DSTN, DTWD2, DTX2, DUSP23, DUSP26, DYNC2LI1, DYNLRB1, DZIP3, E2F4, EFCAB14, EFNB2, EGF, EGFL6, EGR2, EGR3, EID2, EIF2AK3, EIF2S2, EIF3C, EIF3D, EIF3F, EIF4A1, ELAVL4, ELMO1, ELOVL5, EMB, ENO4, ENOSF1, ENOX2, ENPP2, ENTHD1, ENTPD5, EPDR1, ERAS, ERCC4, ERICH3, ERLIN1, ERVFRD-1, ESCO1, ESX1, ETS2, EXOC6, EXOC8, EXOSC2, EXOSC8, F2R, F2RL1, F8A1, F8A2, F8A3, FAAH2, FABP5, FABP6, FAM110A, FAM13B, FAM153A, FAM170A, FAM180B, FAM209B, FAM216A, FAM217B, FAM25A, FAM25C, FAM25G, FAM89A, FAM90A10, FAR1, FAXDC2, FBP2, FBXL5, FBXO3, FBXO34, FBXO39, FBXO4, FBXW10, FCF1, FCGR2C, FGF7, FGL2, FILIP1, FIZ1, FMO1, FMO4, FOXC2, FOXD2, FOXD4, FOXD4L1, FOXE3, FOXL2, FOXL2NB, FOXO3B, FOXQ1, FRAT1, FRG2C, FRMD7, FSAF1, FSIP2, FST, FSTL1, FTMT, FTSJ1, FTSJ3, FUCA1, FXR1, FXYD7, FZD5, GABRA2, GABRR1, GAGE12F, GAGE12I, GAGE2A, GAGE2C, GAGE2D, GAGE2E, GAGE4, GAGE5, GAGE7, GAGE8, GAL3ST3, GALNT11, GALNT12, GALNT8, GALR1, GAN, GARIN3, GCSAML, GDF10, GFI1, GFRA3, GGCT, GGN, GINS3, GJB7, GJD4, GLRX, GLT6D1, GLT8D1, GLT8D2, GLUL, GM2A, GMPS, GNAT2, GNG5, GNL3L, GNPDA1, GOLGA6A, GOLGA6B, GOLGB1, GOLPH3L, GORAB, GOSR2, GPA33, GPAM, GPATCH4, GPHRA, GPHRB, GPR119, GPR139, GPR150, GPR18, GPR25, GPR26, GPR6, GPR83, GPR87, GPRC6A, GPSM2, GPX6, GSAP, GSK3A, GTF2IRD2, GTSF1L, GUCA1B, H1-6, H1-7, H2AC1, H2BC1, H2BC18, HACL1, HAVCR1, HBA1, HBM, HCAR2, HCAR3, HDAC1, HDAC3, HDX, HGD, HIBADH, HIC1, HJV, HMGCS2, HMGN1, HMOX1, HNRNPA3, HNRNPCL1, HOMER1, HOMEZ, HOPX, HOXA3, HOXB9, HOXD3, HPDL, HPGDS, HPS3, HSD17B11, HSPA14, HSPA6, HTATIP2, HTATSF1, HTN3, HTR1E, HUS1, HUS1B, HYDIN, HYKK, IAH1, IFI6, IFT38, IGFBP1, IGFBP3, IGSF5, IL20RB, IL22, ILDR1, ILDR2, ILF2, IMPA1, IMPACT, INHBC, INPP5J, INTS6, IRF2BP1, IRX5, ITGB1BP1, ITGB8, ITIH1, ITLN2, ITPRID1, JHY, JOSD1, KARS1, KBTBD13, KCNA10, KCNA5, KCNC4, KCNE2, KCNE5, KCNG2, KCNG3, KCNJ2, KCNK4, KCNMB2, KCNMB4, KCNN2, KCNU1, KCTD1, KDM5A, KDM6A, KIAA0040, KIAA1191, KIAA1586, KIN, KIR3DL3, KISS1R, KLF1, KLHDC7B, KLHL28, KLHL3, KLHL40, KLHL5, KMO, KMT2C, KPNA6, KRT222, KRT81, KRT86, LARP4B, LDAF1, LEKR1, LHCGR, LIPG, LIX1, LMBR1L, LMNA, LMOD3, LNPEP, LOC728743, LPA, LRATD2, LRFN1, LRRC37A2, LRRC37A3, LRRC66, LRRC69, LRRC71, LRRC8B, LRRD1, LSG1, LSM11, LSM6, LTAP1, LTB4R, LTB4R2, LURAP1, LUZP1, LVRN, LYPD1, LYRM7, MAGEA2, MAGEA2B, MAJIN, MAMDC2, MAN1A2, MAOA, MAP3K13, MAP7D3, MARF1, MAST3, MAT2B, MATCAP2, MATK, MCF2, MCM7, MCMDC2, MED12, MED20, MED28, MEDAG, MEST, METAP1, METTL1, METTL26, METTL2A, METTL3, MINDY3, MIOS, MKX, MLANA, MLNR, MMP9, MORN2, MOSPD1, MPHOSPH10, MPL, MPLKIP, MPZL1, MROH8, MRPL11, MRPL24, MRPL35, MRPL37, MRPL52, MRPS14, MRPS15, MRPS23, MRPS24, MRPS6, MSTO1, MSX2, MTA3, MTAP, MTF1, MTIF2, MTM1, MTMR11, MTMR2, MTMR7, MTX1, MYBL1, MYC, MYG1, MYL11, MYL4, MYO1D, MYORG, MYPOP, MZF1, NABP2, NACA, NAIP, NANOG, NANP, NARS1, NAXE, NBPF10, NBPF15, NBPF3, NBPF9, NCEH1, NCF1, NCOR1, NCSTN, NDST3, NDUFAB1, NDUFAF2, NDUFB10, NDUFB11, NECAB1, NEK5, NEXMIF, NFIA, NFKB1, NHLH1, NHLRC1, NIF3L1, NIM1K, NIPSNAP3B, NKAIN1, NKX1-2, NKX2-1, NKX2-2, NKX2-4, NKX2-6, NLRP10, NLRP3, NME8, NMNAT3, NOL3, NOMO1, NOX1, NPBWR1, NPFFR1, NPHS2, NPY, NR1H3, NR4A3, NRAS, NRIP3, NSF, NSUN6, NT5C1B, NT5C1B-RDH14, NT5C3A, NTN4, NTNG1, NTPCR, NUDCD1, NUDT13, NUDT19, NUDT7, NUGGC, NUP42, NUP43, NUTM2D, NYX, OAZ3, ODC1, ODF2L, OMA1, OPHN1, OR2A1, OR2A42, OR2K2, OR5A1, OR7A17, ORC2, OSMR, OTOGL, OVCH1, OVOL2, OXCT2, P2RY1, PA2G4, PABIR2, PABIR3, PABPC5, PAK5, PAPOLB, PARG, PASD1, PCDH8, PCDHA13, PCDHB12, PCDHB14, PCDHB15, PCDHB16, PCDHB2, PCDHB4, PCDHB5, PCDHB7, PCDHB8, PCDHB9, PCSK1N, PDCD1LG2, PDCD4, PDE3B, PDGFRA, PDPK1, PDZRN4, PEG3, PFDN5, PFKFB2, PGA3, PGA5, PGBD2, PGLS, PGM1, PHB1, PHKA1, PIGU, PIGV, PIP4P1, PIWIL2, PJA2, PKD2L1, PKDREJ, PLA1A, PLAAT5, PLAGL1, PLD5, PLEKHA8, PLEKHG7, PLEKHH3, PLEKHS1, PLIN2, PLOD2, PM20D1, PMF1, PNMA1, POGLUT2, POGZ, POLD3, POLE4, POLI, POLR2J2, POLR2J3, POMZP3, PON3, POTEB, POTEG, POU3F3, PPFIBP2, PPIC, PPM1K, PPM1N, PPP1R3B, PPP1R3C, PPP1R3D, PPP1R8, PPP2R5A, PPP4R1, PPT1, PPTC7, PRDM14, PRDM6, PRPF18, PRPF39, PRPH, PRR15L, PRR18, PRR23B, PRRG3, PRRT1, PRRX1, PRSS23, PRSS35, PSAT1, PSKH2, PSMA2, PSMB4, PSMD9, PTF1A, PTGDR, PTGER2, PTGFR, PWWP3B, PYDC1, QKI, RAB11FIP1, RAB1B, RAB24, RAB2B, RAB33A, RAB3GAP2, RAB3IP, RAD1, RAPGEF5, RAPGEFL1, RASA4, RASGEF1B, RASL11B, RBMX, RBMX2, RBMXL2, RBP4, RCAN2, RCBTB2, RDH12, REG4, RFC4, RFPL1, RFPL2, RFX3, RGMB, RGPD2, RGPD3, RGPD4, RGS9, RGS9BP, RGSL1, RHCE, RHEX, RHOQ, RHOXF1, RHOXF2, RHOXF2B, RIC3, RIMBP3, RIPK1, RNASEH2B, RNASEL, RNF20, RNF41, RNGTT, RNPEP, ROMO1, ROR1, RPAIN, RPL13, RPL21, RPN2, RPP38, RPS14, RPS24, RPS8, RSPH10B, RSPH10B2, RSPH6A, RTP1, RTP2, RUMY1, RUMY2, S1PR5, SCAND1, SCGB3A1, SCN11A, SCN8A, SCRN1, SCRT1, SDF2, SDHD, SDR16C5, SDR9C7, SEC31B, SELENOI, SEPHS2, SERPINA1, SERPINC1, SERPINH1, SERTAD2, SF1, SF3B6, SGO1, SH2D1B, SH2D4A, SH3GLB1, SHH, SHOC1, SI, SIAH2, SIMC1, SLAIN2, SLC10A1, SLC10A6, SLC12A6, SLC16A13, SLC16A6, SLC16A7, SLC20A1, SLC22A17, SLC25A5, SLC25A51, SLC27A5, SLC28A3, SLC30A4, SLC39A12, SLC3A2, SLC44A3, SLC5A11, SLC5A3, SLC5A8, SLC66A2, SLC6A5, SLC71A1, SLC7A6, SLC7A7, SLC9A7, SLCO4C1, SLF2, SLITRK3, SLU7, SLX1A, SLX1B, SMAD5, SMCO4, SMG7, SMIM12, SMIM8, SMN1, SMN2, SMURF2, SNRNP35, SNRNP48, SNRPA, SNW1, SNX13, SNX32, SOCS1, SOCS5, SOD2, SOD3, SORT1, SOWAHA, SOX14, SOX17, SP4, SPART, SPATA31A6, SPATA46, SPDYE1, SPDYE6, SPDYE8, SPINK2, SPON1, SPRED3, SPRING1, SPRTN, SQLE, SRD5A3, SRGAP2, SRGAP2B, SRRD, SSTR4, SSX7, ST6GAL1, ST6GALNAC5, ST8SIA5, ST8SIA6, STOML3, STPG2, STX6, SUB1, SUGCT, SULT1A4, SUPV3L1, SWI5, SWT1, SYCE1, SYCP2, SYDE2, SYPL1, SYPL2, TACR1, TACSTD2, TAF1A, TAGLN2, TARDBP, TASOR2, TBC1D28, TBC1D3, TBC1D3F, TBCCD1, TBR1, TBX18, TBX19, TBX20, TC2N, TCP1, TDRD1, TDRD10, TDRKH, TEKT1, TEKTL1, TESK2, TET2, TFIP11, TGS1, THBD, THOC3, THOC5, THPO, THUMPD2, TIAL1, TIMD4, TIMMDC1, TIMP3, TKTL1, TLNRD1, TLX2, TMA16, TMEM121B, TMEM125, TMEM144, TMEM151A, TMEM151B, TMEM156, TMEM160, TMEM164, TMEM171, TMEM176A, TMEM176B, TMEM178A, TMEM185A, TMEM191C, TMEM243, TMEM26, TMEM39B, TMEM68, TMEM70, TMX4, TOE1, TOX4, TP53INP2, TP63, TPM2, TPP1, TRA2B, TRADD, TRAIP, TRIL, TRIM13, TRIM39, TRIM4, TRIM55, TRIM64C, TRIM72, TRIR, TSLIG3A, TSPAN19, TSPYL5, TST, TTC4, TTF2, TTLL2, TTLL9, TTN, TUBA1C, TUBGCP4, TUSC2, TXNDC5, U2AF1, U2AF1L4, UBA6, UBXN10, UMOD, UPK3BL1, UQCC1, URGCP, URGCP-MRPS24, USH2A, USP17L2, USP17L5, USP18, USP27X, USP39, USP42, USP6, UTP14A, UXT, VASH2, VCX, VDAC1, VGLL3, VIPAS39, VPS45, VSX1, VWC2, WASHC1, WASHC2A, WASHC2C, WBP4, WDR33, WDR44, WDR87, WFDC9, WFIKKN1, WIF1, WWP1, XCR1, XKR9, YPEL5, YRDC, YTHDF3, ZAR1, ZC2HC1C, ZC3HAV1, ZC3HAV1L, ZCCHC12, ZDHHC13, ZFP36L2, ZFP92, ZIM2, ZKSCAN2, ZKSCAN5, ZNF112, ZNF135, ZNF14, ZNF140, ZNF219, ZNF232, ZNF233, ZNF234, ZNF239, ZNF264, ZNF280B, ZNF280D, ZNF286A, ZNF350, ZNF354C, ZNF358, ZNF430, ZNF436, ZNF462, ZNF473, ZNF502, ZNF503, ZNF529, ZNF544, ZNF559, ZNF575, ZNF577, ZNF579, ZNF594, ZNF611, ZNF616, ZNF648, ZNF652, ZNF662, ZNF672, ZNF675, ZNF69, ZNF697, ZNF703, ZNF705A, ZNF713, ZNF750, ZNF763, ZNF77, ZNF772, ZNF778, ZNF784, ZNF791, ZNF792, ZNF799, ZNF823, ZNF837, ZNF843, ZNF865, ZNF879, ZPBP2, ZSCAN23, ZXDB
Column: oncotarget-05-6338-s003.xlsx-siCBX4-Hypomethylated_genes
Caption: window was measured. Genes with differentially methylated promoters in each sample are listed in **Supplementary Table 2**

Genes (2105): AADAC, AAGAB, AARD, AASS, ABCA12, ABCA5, ABCB10, ABCB11, ABCB4, ABCC11, ABCC9, ABCD4, ABCE1, ABHD10, ABHD17C, ABLIM1, ABLIM3, ACAA1, ACAD8, ACCS, ACKR3, ACO1, ACOT12, ACOXL, ACP1, ACR, ACSF2, ACSL5, ACTR8, ACVR2A, ADAM18, ADAM21, ADAMTS17, ADAMTS19, ADCY4, ADD1, ADGRB2, ADGRF1, ADGRG6, ADGRL3, ADIPOQ, ADIPOR1, ADORA2A, ADPGK, AFAP1L2, AGBL1, AGBL3, AGPAT5, AGPS, AGTR1, AHSG, AIFM3, AKAP11, AKAP19, AKAP3, AKR1B1, AKR7A2, ALAS2, ALCAM, ALDH5A1, ALDOA, ALG13, ALG1L2, ALS2CL, AMD1, AMER1, AMIGO2, AMOTL2, AMPD1, ANGPT2, ANGPT4, ANGPTL2, ANGPTL6, ANKDD1A, ANKK1, ANKRD12, ANKRD17, ANKRD28, ANKRD29, ANKRD36B, ANKRD46, ANKRD54, ANKS6, ANKZF1, ANO4, ANTXRL, ANXA11, ANXA2, ANXA5, AOC2, AOC3, AP1AR, AP4E1, APC, APH1B, APOA4, APOBEC3A, APOBEC3B, APOBEC3F, APOBEC3H, APOC3, APOL2, APOL3, APOL6, APOM, APOO, APOOL, AQP1, AQP4, AR, ARAP1, ARHGAP10, ARHGAP12, ARHGAP18, ARHGAP20, ARHGAP25, ARHGAP29, ARHGDIB, ARHGEF10, ARHGEF12, ARHGEF5, ARID5A, ARL11, ARL4C, ARL6, ARNT2, ARPC2, ARSI, ARSL, ART4, ASB8, ASB9, ASH2L, ASPH, ASXL3, ATCAY, ATF1, ATF3, ATG12, ATG3, ATOSA, ATP10D, ATP12A, ATP23, ATP2B1, ATP5MJ, ATP5MK, ATP6V0B, ATP6V1B1, ATP6V1C1, ATP6V1G1, ATP7B, ATRN, ATRNL1, ATXN7L3B, AUTS2, B2M, B3GALNT1, B3GAT1, B4GALT1, B4GALT2, B4GALT6, BAALC, BACH1, BAP1, BARD1, BARX2, BATF, BATF3, BBX, BCHE, BCKDHB, BCL2L11, BCL2L15, BDKRB1, BEND3, BEND4, BEST1, BIRC2, BIRC5, BIVM-ERCC5, BLK, BLM, BLMH, BLTP2, BMF, BMP6, BMX, BNIP5, BPHL, BPIFB3, BRD2, BRD4, BRD7, BRINP3, BRK1, BRWD1, BSND, BSPH1, BSPRY, BTAF1, BTBD16, BTN3A2, BTN3A3, BTNL2, BTNL3, C10orf105, C10orf90, C11orf21, C11orf52, C11orf65, C11orf86, C12orf42, C12orf76, C14orf132, C16orf86, C16orf89, C16orf95, C19orf18, C1QTNF6, C1QTNF7, C1orf50, C1orf87, C22orf39, C2CD2, C2CD5, C2orf76, C3orf18, C3orf38, C4orf17, C5AR1, C6orf136, C6orf47, C8orf74, C9orf40, CA5B, CA9, CABCOCO1, CACNA1D, CACNA2D2, CACNA2D3, CACNG2, CACNG3, CACNG7, CACUL1, CADM4, CALB2, CALCRL, CALD1, CALHM3, CAMK2A, CAMK4, CAPN13, CAPN2, CAPN5, CAPN7, CARD6, CARHSP1, CARMIL3, CARNMT1, CASP10, CASP3, CASQ2, CASR, CAT, CATSPERB, CAV1, CBL, CBLB, CBX3, CC2D2A, CCDC136, CCDC167, CCDC174, CCDC180, CCDC25, CCDC28B, CCDC33, CCDC51, CCDC6, CCDC7, CCDC71, CCDC83, CCL22, CCR7, CCR9, CCRL2, CD163L1, CD1A, CD2, CD200R1L, CD27, CD276, CD300C, CD300LB, CD300LD, CD302, CD3E, CD5, CD6, CDADC1, CDC40, CDC42EP2, CDC5L, CDCA2, CDH11, CDH13, CDH16, CDH20, CDH7, CDH8, CDHR3, CDK1, CDK5R1, CDK8, CDKL5, CDKN2D, CEACAM7, CELA3B, CELF4, CENPL, CENPT, CENPU, CEP135, CEP295, CEP41, CEP68, CETP, CFAP157, CFAP206, CFAP221, CFAP298, CFAP47, CFAP91, CFAP96, CFC1, CFC1B, CFHR3, CFHR5, CFI, CGNL1, CGREF1, CHAMP1, CHCHD2, CHD1, CHGB, CHI3L1, CHIT1, CHMP4C, CHPF, CHRAC1, CHRNA2, CHRNB4, CHRND, CHST14, CHSY3, CIB2, CIITA, CILP, CIMAP1C, CIPC, CIRSR, CISD1, CKAP2L, CKLF, CLCA2, CLCF1, CLCN1, CLCN4, CLCN5, CLDN10, CLDN2, CLDN20, CLDN22, CLDN5, CLEC2D, CLEC2L, CLEC6A, CLIC5, CLIC6, CLN8, CLNS1A, CLOCK, CLTCL1, CLU, CMKLR1, CMSS1, CMTM3, CMTM5, CMTM7, CNDP1, CNN1, CNOT8, CNTN5, CNTN6, CNTNAP1, COA4, COBLL1, COG6, COL11A1, COL12A1, COL13A1, COL15A1, COL22A1, COL26A1, COL3A1, COL4A1, COL4A3, COL5A2, COL5A3, COL7A1, COL8A1, COL9A1, COL9A2, COMMD4, COPB2, COPS7B, COQ8B, CORO2A, COX5B, CPAP, CPE, CPEB1, CPEB2, CPNE2, CPO, CRACR2B, CREB1, CRKL, CRTAC1, CRTAM, CRY1, CRYBB2, CRYBB3, CRYM, CSF2, CSF3R, CSK, CSKMT, CSNK2A1, CSRP3, CST11, CST2, CST3, CST5, CST8, CSTF1, CT83, CTDSPL, CTPS2, CTSC, CTSO, CTTNBP2, CWC22, CX3CL1, CX3CR1, CXADR, CXCL14, CXCR5, CXXC5, CXorf58, CYB561D1, CYB5R1, CYB5R5, CYP17A1, CYP1A2, CYP27C1, CYP2C8, CYP3A5, CYP4F2, CYP4F22, CYTH1, CYTIP, CYYR1, DAAM2, DAB2, DAD1, DAPL1, DAW1, DBX1, DBX2, DCAF5, DCDC2B, DCTD, DCTN5, DCUN1D5, DDHD1, DDN, DDO, DDX10, DDX21, DDX53, DEFB119, DEFB131A, DEK, DELE1, DENND11, DENND1A, DENND4C, DEPDC7, DESI1, DEUP1, DGAT2L6, DGKD, DGKH, DGKI, DGLUCY, DHX36, DICER1, DIXDC1, DKK3, DLST, DLX1, DLX3, DMBT1, DMKN, DMXL2, DNAAF11, DNAAF2, DNAAF9, DNAH6, DNAJB14, DNAJC1, DNAJC15, DNAJC21, DNAJC5B, DNM3, DOCK8, DOK4, DOK6, DPH3, DPY19L3, DPYSL2, DR1, DRC12, DRD2, DRD3, DRGX, DRICH1, DSC2, DSCAML1, DSEL, DSG3, DTHD1, DTX1, DUXA, DYNC1I1, DYNC1I2, DYNC1LI2, DYNC2H1, DYNLL2, DYNLT1, DYRK1A, DYRK4, DZANK1, E2F2, E2F6, E2F7, EAPP, EBF1, EBF3, EBF4, EDEM1, EDNRA, EDRF1, EEF1G, EEFSEC, EFCAB12, EFCAB6, EFHB, EFR3A, EHF, EIF1AD, EIF2S1, EIF3M, EIF5B, ELAVL2, ELK1, ELOC, ELOF1, ELOVL7, EMD, EMID1, EMP1, ENHO, ENPP6, ENSA, EOGT, EPB41L3, EPG5, EPHA3, EPHA5, EPHB3, EPS8L3, EPSTI1, ERBB2, ERCC2, ERCC5, ERCC6L2, ERICH5, ERP27, ERP29, ERRFI1, ERV3-1, ESAM, ESRP2, ESYT3, ETFB, ETNPPL, ETS1, ETV3L, EXD1, EXO5, EXOSC1, EXTL1, EYA1, EYS, F9, FA2H, FAABTP, FABP3, FADS2, FADS3, FAH, FAM107A, FAM110C, FAM114A1, FAM120A, FAM124A, FAM133B, FAM135B, FAM168A, FAM168B, FAM194C, FAM216B, FAM221B, FAM229B, FAM3D, FAM47E, FAM47E-STBD1, FAM76B, FAM81A, FAN1, FANCB, FANCM, FARSB, FASTKD5, FATE1, FBN1, FBXL12, FBXL22, FBXO25, FBXO48, FCAMR, FCRL2, FDFT1, FDX1, FECH, FEM1B, FER1L6, FGF14, FGF17, FGF2, FGF4, FGF5, FGFBP2, FILIP1L, FKBP1A, FKBP7, FKBPL, FLT1, FMNL2, FMO2, FNDC4, FNDC9, FOLR3, FOXD1, FOXN1, FOXN2, FPR2, FREM1, FREM2, FRMPD4, FRRS1L, FSHR, FTCDNL1, FTH1, FTO, FUNDC1, FUT4, FXYD2, FXYD3, FXYD5, FYB2, FYCO1, FYN, FYRD1, FZD3, FZD7, G3BP2, GAB3, GABRA5, GABRA6, GABRG3, GABRP, GABRQ, GADD45GIP1, GALNT15, GALT, GARIN2, GARNL3, GART, GASK1A, GATAD1, GATC, GBA3, GBE1, GCK, GCLC, GCM1, GCNT1, GCSH, GDNF, GDPD4, GDPD5, GEMIN8, GFRA1, GGA2, GGT5, GHRH, GHRHR, GIMAP6, GIMAP8, GIN1, GINS2, GIT2, GJB2, GJB3, GJB5, GJB6, GKN2, GLB1L2, GLDN, GLO1, GLOD5, GLRA1, GLS, GNPNAT1, GNRH2, GOLGA4, GOLGA5, GOLGA7, GOLGA7B, GOLIM4, GOT1L1, GPANK1, GPAT4, GPD1, GPD2, GPHB5, GPM6B, GPR137B, GPR148, GPR155, GPR158, GPR15LG, GPR161, GPR31, GPSM3, GPX3, GRAMD1B, GRAMD2A, GRIA3, GRID1, GRID2, GRIK1, GRIK4, GRK4, GRXCR1, GSG1, GSS, GSTCD, GSTM1, GSTZ1, GTF2A1, GTF3C3, GUCA1C, GUCY1A1, GUCY2C, GXYLT1, GYG1, GYPC, GZMB, H1-8, HABP2, HACD2, HADH, HAND1, HAND2, HAVCR2, HBP1, HCAR1, HCRT, HCRTR2, HDC, HEATR4, HEATR9, HEBP2, HEMK1, HEMK2, HERC6, HES3, HEYL, HGF, HHATL, HHLA1, HID1, HIGD2B, HIKESHI, HINT2, HIRA, HIVEP2, HLA-DOA, HLF, HMGA2, HMGCLL1, HMGXB4, HMHB1, HNF1A, HNMT, HNRNPH1, HNRNPK, HNRNPUL2, HOMER2, HOXA2, HOXB5, HOXC11, HOXC5, HOXC6, HOXC9, HOXD13, HPF1, HPS6, HPX, HS3ST3B1, HS3ST4, HS3ST5, HSD17B12, HSD17B13, HSDL2, HTR2A, HTR3A, HTR3B, HTR3D, HTT, HYPK, ICAM3, IDH2, IDO1, IDS, IER3IP1, IFI27, IFI27L1, IFI44L, IFNAR2, IFNGR1, IFNL1, IFT122, IFT43, IFT74, IFT80, IGBP1, IGF1, IGFBP7, IGFL1, IGFN1, IGLL5, IKZF2, IL12A, IL12B, IL13RA1, IL17RB, IL18, IL18R1, IL18RAP, IL1RAP, IL22RA2, IL24, IL25, IL2RB, IL36A, IL36R, IMMP1L, IMPDH2, IMPG2, INHA, INO80, INO80D, INPP1, INPP4B, INSIG1, INTS10, INTS8, IQCB1, IQCJ, IQGAP1, IRAG1, IRX6, ISCA1, ISOC2, ITGA1, ITGA3, ITGA6, ITGB1, ITIH6, IVD, IWS1, IZUMO1R, JAG1, JKAMP, KBTBD12, KCNA2, KCNB2, KCNE1, KCNIP3, KCNJ5, KCNJ6, KCNK9, KCNMA1, KCNMB1, KCNN4, KCNV1, KCTD9, KDELR3, KDM1B, KDM3A, KHDC1, KIAA1328, KIF21A, KIF22, KIF24, KIF27, KIR2DL3, KIR3DL1, KIT, KLHL1, KLK3, KLK7, KLRK1, KRABD4, KRCC1, KRT12, KRT23, KRT32, KRT33B, KRT34, KRT37, KRT4, KRT73, KRT74, KRT79, KRTAP1-1, KRTAP1-3, KRTAP1-5, KRTAP16-1, KRTAP19-5, KRTAP4-8, KRTAP5-11, KRTAP5-8, KRTDAP, L2HGDH, LAMC2, LAMTOR1, LAPTM5, LAS1L, LCE1A, LCE1F, LCE2B, LCE2C, LCP2, LEF1, LETM2, LGALS7, LGALS9, LHFPL6, LHX8, LIFR, LIG1, LILRA2, LILRA3, LILRB1, LILRB5, LIMCH1, LIN7A, LINGO1, LINGO2, LIPF, LIPI, LMAN1L, LMBRD2, LMCD1, LMX1A, LMX1B, LNPK, LNX2, LOC728392, LONP1, LONRF2, LOXL1, LRGUK, LRIG3, LRMDA, LRRC1, LRRC20, LRRC28, LRRC36, LRRC3B, LRRC40, LRRC55, LRRC57, LRRC74A, LRRFIP2, LRRK2, LSM5, LTA4H, LTV1, LY96, LYG1, LYPD5, LYPD6, LYPLAL1, LYZL1, MAB21L3, MAGEB2, MAGEB3, MAGED1, MAL, MALL, MALT1, MAML3, MAN2B2, MAP2K4, MAP3K7CL, MAP4K1, MAP7, MAPK6, MAPK7, MAPKAPK5, MARCKSL1, MARCO, MARK1, MB, MBIP, MBOAT1, MBTPS2, MC2R, MCFD2, MCM2, MCM6, MCPH1, MCTP2, MDK, MEAF6, MECOM, MED6, MEGF11, MEIS2, MEP1A, MET, METTL4, MFAP1, MFSD2A, MGAM, MICB, MID2, MIMS2, MINPP1, MIS18BP1, MITF, MKI67, MLIP, MMAA, MMAB, MMADHC, MMP11, MMP2, MMP20, MMP7, MMUT, MOCS1, MOG, MOSPD3, MPEG1, MPHOSPH6, MPPED2, MRAP2, MRAS, MRO, MROH9, MRPL2, MRPL50, MS4A10, MS4A3, MSANTD3, MSL3, MSN, MSR1, MSRA, MSRB3, MT1B, MT4, MTARC1, MTERF2, MTERF4, MTIF3, MTMR10, MTMR6, MTPN, MTUS2, MUC13, MUC16, MUC17, MUSTN1, MXI1, MYCBP2, MYH15, MYH8, MYL7, MYLIP, MYLK, MYLK2, MYO18B, MYO7A, MYO7B, MYOZ1, N4BP2L1, N4BP3, NAB1, NADK2, NAGA, NALCN, NALF1, NAV3, NBL1, NCALD, NCAM1, NCAPD3, NCAPG2, NCBP2, NCF4, NCK2, NCKAP5, NCOA4, NDFIP2, NDST4, NDUFA6, NDUFB1, NDUFB2, NDUFV2, NEBL, NEK11, NEK3, NEK7, NEK9, NEO1, NES, NFATC4, NFE2L1, NFE2L2, NFKBIA, NFKBIE, NHEJ1, NHERF4, NHP2, NHSL2, NICN1, NIFK, NIPA2, NIPAL1, NIPAL4, NKD1, NKG7, NKIRAS2, NKTR, NKX2-3, NLN, NLRC5, NMI, NMT2, NNT, NODAL, NOS1, NOS2, NOTCH4, NOX4, NPAS3, NPAT, NPC1L1, NPM2, NPR2, NPTXR, NPVF, NQO1, NQO2, NR1I3, NR3C2, NRAP, NRARP, NRG2, NRK, NRP1, NRSN1, NSMAF, NSUN3, NT5DC3, NTF3, NTM, NTMT2, NTNG2, NTRK3, NUAK2, NUDT8, NUDT9, NUFIP1, NUMA1, NWD2, NXPE1, NXPE2, NXPH1, NYAP2, NYNRIN, OAF, OAS1, OC90, OCM2, ODAD2, ODF1, ODR4, OFD1, OLA1, OLFM3, OLFM4, OOSP2, OPCML, OPN5, OR10P1, OR12D2, OR2A14, OR2A4, OR2W3, OR4C3, OR4D6, OR51B5, OR5M10, OR6B2, OR6B3, OR6S1, OR9Q1, ORAI1, ORC4, OSBP2, OSGIN1, OSR2, OSTC, OVCA2, P2RX3, P2RY2, P2RY6, PADI1, PADI6, PAG1, PAIP1, PAK1IP1, PAK3, PALM2AKAP2, PAM, PANK2, PANX3, PAPOLA, PAPSS2, PAQR5, PARD3, PARD6B, PARP1, PARP3, PARP8, PATL1, PAXIP1, PBK, PCARE, PCED1A, PCNA, PCNX4, PCOLCE, PCP4, PCSK1, PDCL3, PDE2A, PDE5A, PDE7A, PDHA1, PDIA5, PDILT, PDK1, PDK3, PDLIM3, PDYN, PEX11A, PEX26, PEX7, PFDN1, PFKFB1, PFN1, PGAP1, PGK1, PGLYRP2, PGLYRP4, PHF1, PHF10, PHF11, PHF2, PHF20L1, PHIP, PHKA2, PHKG2, PHLDB1, PHYHIPL, PICALM, PIGR, PIK3C3, PILRB, PIMREG, PINX1, PIP5KL1, PIPOX, PIR, PITPNM2, PKD2, PKDCC, PKN1, PKNOX2, PLA2G2A, PLA2G2F, PLA2G3, PLA2G4E, PLA2G4F, PLA2R1, PLCD1, PLCH1, PLEKHB1, PLEKHF1, PLEKHG4, PLEKHG7, PLEKHH1, PLK4, PLOD1, PMFBP1, PNKD, PODXL, POFUT3, POFUT4, POLB, POLDIP2, POLM, POLR2K, POLR3A, POLR3G, POMGNT2, POP5, POPDC1, POPDC3, POSTN, POU2AF1, POU2AF2, POU2AF3, POU2F3, PPARG, PPARGC1A, PPDPFL, PPFIA2, PPIG, PPIL3, PPM1L, PPM1M, PPP1R14C, PPP1R1C, PPP1R7, PPP2R1B, PPP4R3A, PPP6C, PRAMEF2, PRDM5, PRDM7, PRDX4, PREPL, PREX2, PRKAG3, PRKAR1A, PRKCG, PRKX, PRMT5, PRND, PROX2, PRR21, PRRC2A, PRRG1, PRSS54, PRTFDC1, PRX, PSD4, PSG5, PSG6, PSG7, PSG9, PSMB10, PSMB9, PSMC3IP, PSMD3, PSTPIP1, PTCHD4, PTMA, PTPN13, PTPN3, PTPN5, PTPRD, PTPRO, PTPRT, PTPRZ1, PUDP, PUS7, PVALB, PXK, QDPR, QTRT2, RAB11FIP2, RAB17, RAB26, RAB31, RAB32, RAB36, RAB3IL1, RAB5C, RAB6B, RABGGTA, RABGGTB, RABL2A, RAD21L1, RAD9B, RAET1G, RAI2, RALGPS1, RALYL, RAMP2, RAN, RAP1GDS1, RAPGEF3, RAPGEF4, RASEF, RASGRP4, RASSF2, RBBP9, RBKS, RBL2, RBM12, RBM23, RBM26, RBM7, RBP1, RBP2, RCAN1, REEP5, REEP6, RELN, REM2, RERG, REXO2, RFTN1, RGR, RHBDD1, RHCG, RHOB, RHOBTB1, RHOH, RIC8A, RIF1, RIIAD1, RILPL1, RIMS2, RIOX2, RLBP1, RLN2, RMDN3, RMND5A, RNF111, RNF122, RNF13, RNF150, RNF151, RNF157, RNF169, RNF17, RNF182, RNF183, RNF39, RNF4, RNLS, ROBO4, ROS1, RP1L1, RPH3A, RPL24, RPL3, RPL31, RPL36AL, RPN1, RPP21, RPRML, RPS6KA6, RPS6KL1, RPSA2, RPUSD3, RRH, RRM2B, RSL24D1, RSPH14, RSPO2, RSRC1, RTKN2, RTL9, RTP3, RUBCNL, RUFY4, RUNX2, RUSC1, RUVBL1, RWDD1, RXFP2, S100A2, S100A6, S100A9, SAAL1, SACK1B, SAMM50, SAMSN1, SAR1A, SARDH, SAXO4, SCAF8, SCAMP5, SCARB2, SCFD1, SCGB1D2, SCGB2A2, SCGB2B2, SCGN, SCN10A, SCN2A, SCN3B, SCN5A, SCN9A, SCO1, SCPEP1, SCTR, SCUBE2, SDC4, SDSL, SEC14L2, SEC61G, SELENOM, SELENOT, SELPLG, SEMA3C, SEMA3D, SEMA3E, SEMA7A, SEPSECS, SERF1A, SERF1B, SERGEF, SERINC4, SERPINA10, SERPINA12, SERPINB9, SERPINE3, SERPING1, SERPINI1, SERPINI2, SESTD1, SETDB2, SF3A1, SFRP1, SFTPA1, SFTPA2, SGCZ, SH2D7, SH3BGR, SH3BGRL, SH3GL2, SH3KBP1, SHB, SHBG, SHC3, SHC4, SHFL, SHISA2, SHISA9, SHISAL2B, SHPRH, SIAE, SIGLEC12, SIGLEC7, SIKE1, SIN3A, SIRPA, SIRPB1, SIRPG, SKA1, SLAMF8, SLC11A1, SLC12A8, SLC13A1, SLC13A2, SLC13A5, SLC14A1, SLC14A2, SLC15A2, SLC16A14, SLC18A2, SLC19A2, SLC1A1, SLC1A2, SLC1A6, SLC22A1, SLC24A1, SLC24A3, SLC25A13, SLC25A15, SLC25A40, SLC25A48, SLC25A53, SLC26A4, SLC28A1, SLC2A9, SLC30A2, SLC34A2, SLC35A5, SLC35B1, SLC35B4, SLC35E3, SLC35F2, SLC36A1, SLC36A2, SLC39A10, SLC41A3, SLC43A1, SLC43A3, SLC45A3, SLC48A1, SLC4A1, SLC4A10, SLC52A3, SLC5A7, SLC66A1, SLC6A1, SLC6A20, SLC6A6, SLC9A4, SLC9A5, SLCO2A1, SLIT1, SLK, SLTM, SMAD7, SMC4, SMPX, SMS, SMYD2, SMYD5, SNAI1, SNAP23, SNAP91, SNCG, SNED1, SNTG1, SNURF, SNX1, SNX14, SNX19, SNX30, SNX5, SOCS4, SOHLH2, SORCS2, SORD, SOX13, SOX6, SOX7, SP100, SP140, SP140L, SP3, SP7, SPA17, SPACA3, SPACA9, SPAG16, SPARC, SPATA21, SPATA31C2, SPATS1, SPDYE4, SPEF2, SPMIP8, SPOCK1, SPTA1, SPTLC3, SPTSSB, SRC, SRP14, SRPRB, SRPX2, SRRM3, SRSF11, SRSF3, SRSF9, SS18L2, SSMEM1, ST18, ST3GAL4, ST3GAL5, ST3GAL6, STAP1, STAR, STARD10, STARD6, STAT1, STAT4, STIMATE, STIMATE-MUSTN1, STK17B, STK32B, STK35, STK38, STRA6, STT3B, STX18, STX3, STYK1, SUCLA2, SUGT1, SULT2A1, SUSD1, SUSD4, SUSD5, SYK, SYN2, SYNE3, SYNJ2BP, SYS1, SYT14, SYT9, SYTL2, SYTL5, TAB3, TADA1, TAF2, TAF6L, TAF7, TAFA4, TAGAP, TAGLN3, TAP1, TAP2, TAS2R9, TBC1D19, TBC1D21, TBC1D3H, TBC1D7, TBC1D8B, TBK1, TBX5, TCAIM, TCF12, TCF21, TCF4, TDRP, TEAD3, TECRL, TECTB, TEFM, TERF2, TEX101, TEX36, TEX9, TFAP2D, TFB1M, TFEC, TG, TGFA, TGFBI, TGM3, TGM7, THAP5, THEMIS, THRSP, TIAM1, TICAM2, TICRR, TIMM10B, TIMM22, TIMM50, TIMP1, TJAP1, TLCD2, TLE3, TLL1, TLR4, TLR5, TM4SF18, TM9SF2, TMA7, TMBIM1, TMC3, TMCC1, TMED7-TICAM2, TMED8, TMED9, TMEFF2, TMEM106C, TMEM109, TMEM123, TMEM132C, TMEM135, TMEM154, TMEM232, TMEM234, TMEM260, TMEM266, TMEM268, TMEM272, TMEM33, TMEM38B, TMEM50B, TMEM63C, TMEM64, TMEM69, TMEM74, TMIGD2, TMOD2, TMPRSS11F, TMPRSS15, TMPRSS4, TMPRSS5, TMX1, TNF, TNFAIP8, TNFRSF10D, TNFRSF13B, TNFSF13B, TNFSF8, TNKS, TNNT2, TNS1, TNS4, TOB1, TOGARAM1, TOMM20L, TOMM34, TOMM40L, TOMM5, TOP1, TP53, TP53AIP1, TP53I3, TP53TG5, TPH1, TPMT, TPST1, TRAF1, TRAF3IP2, TRAF3IP3, TRAF4, TRAF6, TRAM1, TRAPPC3L, TREH, TREM2, TREML1, TREML2, TRIM10, TRIM2, TRIM29, TRIM35, TRIM59, TRIM68, TRIM73, TRIM74, TRMT10C, TRMT11, TRO, TRPM1, TRPM3, TRPM7, TRPV5, TRPV6, TSC1, TSG101, TSHZ3, TSLIG2, TSPAN12, TSPAN13, TSPAN2, TSPAN3, TSPAN32, TSPAN8, TSSK4, TTC12, TTC13, TTC21A, TTC24, TTC3, TTLL6, TUB, TUBA1A, TUBA1B, TUBB2A, TUBGCP3, TWSG1, TXLNA, TXNRD3, TYR, TYRO3, TYW5, UBALD1, UBAP1, UBE2D3, UBE2E2, UBE2J1, UBE2Q1, UBE2S, UBE2T, UBE3A, UBE3B, UBFD1, UBL4B, UBL7, UBN2, UBXN1, UBXN4, UGGT1, UGT1A1, UGT1A10, UGT1A3, UGT1A4, UGT1A5, UGT1A6, UGT1A7, UGT1A8, UGT1A9, UGT3A1, UGT8, UNC13C, UNC5B, UNC93A, UPK2, UPP2, USP28, USP3, USP46, VAMP8, VARS1, VCPIP1, VEGFC, VEPH1, VILL, VPREB3, VPS13C, VPS16, VPS26C, VPS33A, VPS50, VRK1, VSIG8, VSNL1, VSTM2A, VWA5A, VWC2L, WASHC5, WASL, WBP2NL, WDFY2, WDFY4, WDR1, WDR11, WDR17, WDR19, WDR31, WDR49, WDR54, WDR72, WDR89, WFDC11, WFDC8, WNT2, WNT7A, WSB2, WSCD2, WTAP, WWTR1, XDH, XG, XIRP2, XKR6, XPC, XPNPEP2, XPO7, XRRA1, XTBD1, XYLB, YAE1, YBX3, YIPF6, YPEL3, YWHAG, YWHAH, ZBED2, ZBED8L, ZBTB16, ZBTB24, ZBTB32, ZBTB34, ZC3H13, ZC3H8, ZC4H2, ZCCHC2, ZCCHC8, ZDHHC18, ZDHHC22, ZDHHC23, ZDHHC4, ZDHHC9, ZFAND1, ZFC3H1, ZFP90, ZFP91, ZMAT2, ZMAT4, ZNF10, ZNF136, ZNF185, ZNF197, ZNF226, ZNF248, ZNF26, ZNF268, ZNF273, ZNF318, ZNF33A, ZNF365, ZNF366, ZNF37A, ZNF385A, ZNF385D, ZNF391, ZNF410, ZNF419, ZNF423, ZNF468, ZNF484, ZNF485, ZNF488, ZNF492, ZNF493, ZNF546, ZNF547, ZNF571, ZNF572, ZNF587, ZNF598, ZNF618, ZNF619, ZNF624, ZNF626, ZNF641, ZNF678, ZNF679, ZNF692, ZNF735, ZNF747, ZNF76, ZNF804A, ZNF829, ZNF841, ZNF883, ZNF92, ZNF99, ZP1, ZPLD1, ZRSR2, ZSCAN29, ZSCAN30, ZSCAN32, ZSCAN5B, ZUP1, ZW10
Column: oncotarget-05-6338-s003.xlsx-siCBX4-Hypermethylated_genes
Caption: window was measured. Genes with differentially methylated promoters in each sample are listed in **Supplementary Table 2**

Paper: PMC4171634 (part 7 of 7)
